Paper: PMC7114261
Source: Rummagene, which extracts columns of genes from supplementary tables. Genes are given as human symbols even where the study used another organism, and not in the table's order.

Column: main.nxml--Unnamed_0
Caption: also analyzed for the presence of cytokines using the Q-plex™ Mouse Cytokine Array system (**Table 6**)  Cytokine levels (pg/ml) detected in lung homogenates from BALB/c mice infected with SARS-CoV and treated with ribavirinIL-1αIL-1βIL-2IL-3IL-4IL-5IL-6IL-9IL-10IL-12MCP-1IFN-γTNF-αMIP-1αGM-CSFRANTES
Genes (9): CCL2, CCL5, IL10, IL2, IL3, IL4, IL5, IL6, IL9
